Paper: PMC2570675
Source: Rummagene, which extracts columns of genes from supplementary tables. Genes are given as human symbols even where the study used another organism, and not in the table's order.

Column: 1755-8794-1-44.nxml--Gene_Symbol
Caption: p-value. The strongest evidence for association with LOAD was observed with SNPs on chromosome **1**  Individually genotyped SNPs that show significant association with LOADPVRL2TOMM40APOEintergenicNPAS2CTNND2KCNH7NPFFR2LSM14ALOC729993HSPC148PDE9APCMTD1ZNF155CUBNWBSCR17ZNF225
Genes (15): APOE, CTNND2, CUBN, CWC15, GALNT17, KCNH7, LSM14A, NECTIN2, NPAS2, NPFFR2, PCMTD1, PDE9A, TOMM40, ZNF155, ZNF225
